Source: Rummagene, which extracts columns of genes from supplementary tables. Genes are given as human symbols even where the study used another organism, and not in the table's order.

Genes (31): ADA2 ARID1A BBS4 BCL2L13 BID CDT1 CECR2 DONSON EFTUD2 EYA1 EYA3 FANCB FGFR1 FOXI3 GAB4 GRIP1 HDHD5 HOXA2 HSPA9 IL17RA MARS1 MICAL3 NRP1 PEX26 SIX2 SLC25A18 SPATA7 STRA6 TCOF1 TMEM121B XKR3
Column: 13023_2024_Article_3142.nxml-Table_7-Gene

Genes (11): ARID1A ATP6V1E1 DONSON EFTUD2 EYA1 EYA3 FGFR1 GRIP1 HSPA9 STRA6 TCOF1
Column: 13023_2024_Article_3142.nxml-Table_10-Related_Genes

Paper: PMC11003020
